Paper: PMC8560970
Source: Rummagene, which extracts columns of genes from supplementary tables. Genes are given as human symbols even where the study used another organism, and not in the table's order.

Column: Table3.xlsx-Table_s3-id
Caption: Click here for additional data file
Genes (5): ABCC2, CYP4B1, GAPDH, GRIK2, SLC24A4

Column: Table2.xlsx-Sheet1-SLC6A8
Caption: Click here for additional data file
Genes (116): ABCA3, ABCC2, ACOT12, ACOXL, ACSBG1, ADH1B, AKR1B10, AOC3, AQP5, ASPA, ATP1A2, B3GNT3, CA4, CACNA2D2, CACNB4, CAT, CDA, CHRNA2, CHRNA6, CHRNG, CHST4, CKMT1A, CPS1, CYP24A1, CYP27A1, CYP2B6, CYP4B1, CYP4F11, CYP4F3, DGKI, DPEP2, DPYSL2, ELOVL2, ENTPD2, FBP1, FMO2, GABRA2, GABRA3, GABRA4, GABRR1, GAPDH, GCLC, GCNT3, GDPD2, GLB1L3, GPX2, GRIA1, GRIK2, GSTA3, GSTM5, GUCY2C, HAL, HAO1, HCN2, HGD, HK3, HMGCLL1, HPSE2, HSD17B2, HYAL1, INMT, ITPKA, KCNA5, KCNF1, KCNG1, KCNK2, KCNV1, KL, MAOB, MOGAT2, MOGAT3, MTHFD2, NT5E, PAICS, PCK1, PFKP, PGM5, PIP5KL1, PNPLA6, PPAT, PTGDS, PTGES, RPE65, RRM2, SCN1A, SCN2B, SCN4B, SCN5A, SCN7A, SFXN1, SLC15A1, SLC15A2, SLC24A4, SLC2A1, SLC35F2, SLC35F4, SLC6A15, SLC6A17, SLC6A18, SLC7A11, SLC7A5, SLCO1B3, SMOX, ST6GALNAC3, ST8SIA2, STARD9, SULT1C3, TCN1, TH, TK1, TRPA1, TXNRD1, TYMS, UGDH, UGT1A1, UGT2B28
